Paper: PMC4689399
Gene lists read by software from the paper's tables and supplementary files (Rummagene). Names were converted to human gene symbols, whatever the organism studied; row order is not kept.

Column: pcbi.1004597.s001.docx-3-Target
Caption: using only network topological, community and graph features (see Methods and Fig A in **S1 Text**)  Additional supplementary text and explanation of methodology, together with supplementary data tables and Figs referred to in the main document.(DOCX)  Click here for additional data file
Genes (7): BCL2, BRD4, EZH2, MDM2, PIK3CA, TLR7, TNKS

Column: pcbi.1004597.s003.xlsx-Top_49_non-FDA_predictions-Unnamed_1
Caption: models (removing any duplicates). This resulted in a set of 49 proteins shown in **S2 Table**  Details of the top most druggable proteins identified using a network-based druggability analysis that are not themselves targets of FDA-approved drugs.(XLSX)  Click here for additional data file
Genes (49): ABCD1, ADAM10, ADCY1, ADCY10, ADCY5, APP, BDKRB2, CBL, COLQ, CREBBP, CRKL, CXCR5, EFNA1, EFNA2, EFNA3, EFNA4, EFNA5, EP300, ERBB3, FSHB, GABBR2, GCH1, GDE1, GJA5, GNA14, GPSM2, GRB2, GRK3, GRM2, KCNJ6, KCNJ8, KLHL3, MC1R, NCK1, NCS1, PIK3R1, PLCG1, PTPN1, PTPN6, PTPRC, PTPRJ, RASD1, RCVRN, SST, STAT3, STAT5A, STK39, STUB1, TP53
